Paper: PMC8649069
Source: Rummagene, which extracts columns of genes from supplementary tables. Genes are given as human symbols even where the study used another organism, and not in the table's order.

Column: 41467_2021_27349_MOESM3_ESM.xlsx-fig_1-Unnamed_2; 41467_2021_27349_MOESM3_ESM.xlsx-Supple_Fig_1-Unnamed_2
Genes (36): CEACAM1, TAP2, SEC61G, CD200, CD86, CANX, HHLA2, HLA-A, CD70, PVR, BTN2A1, TNFSF4, CD276, B2M, CD48, CD274, VTCN1, TAP1, SEC61B, CD47, ERAP1, HLA-C, TNFRSF14, CD80, TNFSF15, TNFSF18, SIGLEC15, TAPBP, IDO1, VSIR, ICOSLG, CALR, TNFSF9, PDIA3, HLA-B, PDCD1LG2
